Paper: PMC7163932
Source: Rummagene, which extracts columns of genes from supplementary tables. Genes are given as human symbols even where the study used another organism, and not in the table's order.

Column: 978-3-540-29678-2_Chapter_3.nxml--Unnamed_4
Caption: EEDD locus play in the regulation of ion selectivity in the two channel groups. Cav3.**1**  Selective and often used blockers, distribution and established channelopathies [10] of the various voltage-gated Ca2+ channelsCACNA1STimothy syndromeDeafness, sinoatrial & atrioventricular node dysfunctionCongenital stationary night blindness type 2, X-linked cone-rod dystrophy type 3CACNA1ACACNA1BCACNA1ECACNA1GChildhood absence epilepsy
Genes (5): CACNA1I CACNA1H CACNA1C CACNA1F CACNA1D

Column: 978-3-540-29678-2_Chapter_3.nxml--Unnamed_5
Genes (5): CACNA1E CACNA1A CACNA1S CACNA1B CACNA1G
